Paper: PMC4352712
Source: Rummagene, which extracts columns of genes from supplementary tables. Genes are given as human symbols even where the study used another organism, and not in the table's order.

Column: NIHMS656781-supplement-1.pdf-6-Unnamed_1
Caption: the 37 newly diagnosed ACT cases studied by WGS and WES are summarized in **Supplementary Table 1a,b**
Genes (30): BLOC1S6 GRM1 MKI67 SREBF2 DCLK1 SLC2A14 ZNF862 SNTB2 DNAH10 AKT1S1 TTC16 DNHD1 SRPK1 RRP15 EVC NRXN3 SLC2A9 ZNF800 RAPGEF2 TNC MID1 MYOM2 ODR4 PCLO U2SURP ATRX ARHGAP29 LGR5 CHFR HIVEP1

Column: NIHMS656781-supplement-1.pdf-7-LOC150622
Caption: the 37 newly diagnosed ACT cases studied by WGS and WES are summarized in **Supplementary Table 1a,b**
Genes (37): IRX5 OPRM1 HIVEP1 POMGNT2 SLAMF8 TTN RNF13 OR10K1 ILF3 CCDC191 NSD1 EPHX1 RTKN2 PKD1L1 SH3TC2 PCLO SLC37A4 GRAMD2A CFAP61 MMP20 TAF9B IL19 PCDHB5 RAB5B ZNF761 PCDHA11 ADGRG1 U2SURP FLI1 UBC XPO6 CHL1 DSG3 MTFR1L ISOC1 KRT76 TMCC3

Column: NIHMS656781-supplement-1.pdf-8-ATRX
Caption: the 37 newly diagnosed ACT cases studied by WGS and WES are summarized in **Supplementary Table 1a,b**
Genes (33): HS3ST4 IGF2 H2AC7 DISC1 SLC7A14 ABCC1 RBBP6 TMEM94 CIITA CIROZ SRRM1 OR10J1 RXYLT1 CHST14 COBLL1 CACNG2 USH2A CREB5 ERCC5 ADSS1 NBN ZNF135 COL6A5 CHAT GRIN2A PPP5C SLITRK4 TPTE CCT7 PHEX PTPN7 PCDHA13 CPOX

Column: NIHMS656781-supplement-1.pdf-9-FSTL4
Caption: the 37 newly diagnosed ACT cases studied by WGS and WES are summarized in **Supplementary Table 1a,b**
Genes (38): AGBL2 RIPK2 TRAF5 RBMS3 MYO5B FMNL3 RETSAT PDE4DIP CSPG4 NUP205 MAP4K4 MON2 THUMPD2 KCNJ14 GRB10 PPP1R3B PPHLN1 NELFB AJAP1 OR8D1 SH2D4A TSACC ARID1A SLC6A19 EVPL HFM1 ZNF230 C18orf63 KRTAP3-2 SBNO2 SCAND3 GOLGA4 FAM91A1 MTUS1 CIC CNTLN SELENOO ZNF208

Column: NIHMS656781-supplement-1.pdf-10-RNF44
Caption: the 37 newly diagnosed ACT cases studied by WGS and WES are summarized in **Supplementary Table 1a,b**
Genes (37): ZC3HC1 OR51G2 CERK TNFRSF25 GPD1 KLHL4 AK2 PSMB1 SIRT5 NACA ZNF721 RERG AAK1 TCF3 PLCXD3 TYRO3 ANKRD11 OR10J1 COL4A4 SV2B VGLL3 LPAR3 SKP2 DRP2 ANKHD1 SRCAP HUWE1 KCNJ14 GPR155 CSPG4 MYH7B TPM3 NOVA2 TTC31 RBM8A PCLO LENG9

Column: NIHMS656781-supplement-1.pdf-11-FDX1
Caption: the 37 newly diagnosed ACT cases studied by WGS and WES are summarized in **Supplementary Table 1a,b**
Genes (37): RPL28 RUNX1T1 PIK3R1 KYAT1 USP3 MAL PMM2 VMP1 ALKBH8 MAN1A2 OR4K1 SSC4D CNTNAP4 RNF157 TRIM59 ST8SIA2 CNTLN IRGQ OR6C1 LRP1B ABHD6 PMEPA1 GDAP1L1 GREB1 HOOK3 FBXL16 DPYD SH2D3A ST6GALNAC3 DTX4 ZNF721 CEP192 TUT1 IFNW1 GNLY SRRM2 WDR76

Column: NIHMS656781-supplement-1.pdf-12-ZNF567
Caption: the 37 newly diagnosed ACT cases studied by WGS and WES are summarized in **Supplementary Table 1a,b**
Genes (38): OR10H4 XIRP2 BCAP29 IFNAR1 VDR SLCO1A2 ZNF385B MATN2 PLEKHO1 HDX HSPG2 GNAS NECTIN2 MKNK2 CMTM2 ZNF563 TNF DSG4 MC1R CCDC183 SPR LRRC40 CEBPG CTNNB1 ZNF483 ERMN MYH14 ZNF721 CXCL5 HECA HIF3A UGT3A2 SLC7A1 CD96 BDH1 ZNF493 TM4SF20 IRAG1

Column: NIHMS656781-supplement-1.pdf-13-KRTAP4-1
Caption: the 37 newly diagnosed ACT cases studied by WGS and WES are summarized in **Supplementary Table 1a,b**
Genes (34): ZNF606 CHEK2 METRNL PCDHB5 DCK XAF1 SPSB2 MBNL3 CDC23 OSBP2 NEDD1 FAM151B PTPN14 MINDY1 SLX4 SLAIN1 DNAJC21 ZNF398 SIRPB1 PCDHB14 FRY HCFC1 STXBP1 CPEB4 TDRD6 PRR16 DBF4 ZNF134 ARFGEF3 PRMT1 LY6D VPS8 ASB5 ATRX

Column: NIHMS656781-supplement-1.pdf-14-LOC79015
Caption: the 37 newly diagnosed ACT cases studied by WGS and WES are summarized in **Supplementary Table 1a,b**
Genes (33): NFASC TANC2 IFNAR1 HEBP2 GNAI2 ZNF134 NHS ESRRB STXBP1 CCDC28A SPO11 ZNF536 USH2A CHDH STRN4 NLRP7 AKAP6 PDE4B EP300 AQP9 HIP1 ALPK1 RSPH3 SMOC1 ABCC4 SCAI SEC24C JAKMIP2 SHBG ZNF772 ILDR2 SAP30BP RALYL

Column: NIHMS656781-supplement-1.pdf-15-DUSP13
Caption: the 37 newly diagnosed ACT cases studied by WGS and WES are summarized in **Supplementary Table 1a,b**
Genes (30): HEBP2 B3GALT5 SAMD13 CEP89 RUFY2 TMOD2 ADGRD2 TMTC2 DPYSL3 CRTAP STXBP1 ZMYM3 MIS18BP1 ZNF462 GPATCH1 FCRL4 OPRM1 OLFML2A BRWD1 USP6 ATAD2 SNX8 SLC6A2 COL9A1 ARHGAP27 ZNF836 XRN2 CD209 ADH1C GRAMD1C

Column: NIHMS656781-supplement-1.pdf-16-OBSCN
Caption: the 37 newly diagnosed ACT cases studied by WGS and WES are summarized in **Supplementary Table 1a,b**
Genes (37): CTNNA3 NLK ADIPOQ TRAPPC6B ERMN USH1C PPP1R3A GPR37L1 MAP3K5 SOWAHC EFR3B ANP32E RAD17 HDAC9 EBF4 GTPBP4 TRIP11 GPM6A IQCF6 CD2AP ARHGAP30 VCP ZNF462 CRMP1 MKI67 CLCA4 HSPB7 SLC30A6 NCALD ITPRIP ZBTB24 NGEF STXBP1 FAIM2 CAMK4 KRT27 ATP11B

Column: NIHMS656781-supplement-1.pdf-17-TMC2
Caption: the 37 newly diagnosed ACT cases studied by WGS and WES are summarized in **Supplementary Table 1a,b**
Genes (36): MEIOC FOCAD DHX35 MPP2 OR4C15 FAM120C NHERF2 NACAD LHX6 DNAH2 ZFYVE26 QPCT ARL6IP4 UTRN DNAH8 WDR17 NIBAN1 ALAS2 CDH1 SEC24B TTLL10 DENND2C RUNDC3A GK5 PKP1 MORC1 CHD9 FRY SPTY2D1 PGLYRP3 IL13RA1 RAI2 AMIGO3 IGSF21 ADAMDEC1 KRT72

Column: NIHMS656781-supplement-1.pdf-18-CD69
Caption: the 37 newly diagnosed ACT cases studied by WGS and WES are summarized in **Supplementary Table 1a,b**
Genes (37): TAF1 ENTPD5 LPAR5 ZNF813 MOCOS TMEM168 EEF2KMT ARL13B SENP1 DOCK5 OSBPL1A EFNB2 OBSL1 PNMA5 CCDC6 GFOD2 BRD7 UBASH3B PRDM1 ARMCX1 CPS1 FUT4 FRMPD4 GPR22 KLC2 RBBP9 PLEKHS1 APOBR MYO3B CTNNB1 PAPSS1 LANCL1 FLRT1 TFAP2C ITGBL1 CRCP MAP1B

Column: NIHMS656781-supplement-1.pdf-19-PDE4DIP
Caption: the 37 newly diagnosed ACT cases studied by WGS and WES are summarized in **Supplementary Table 1a,b**
Genes (33): FRA10AC1 COL12A1 GBP5 TMEM161B ST14 AGBL3 NAALAD2 TSHZ1 OR8H1 SRSF7 ELF1 C5 CYBC1 AGAP3 NFAT5 FAM9A DOK6 DDA1 SHC3 HMCN1 HSPA4L DHCR7 CATSPERT CAV3 PTPRF CTNND2 STK35 TMEM14C HDAC6 TCP11L2 ELAC2 TINCR MTMR6

Column: NIHMS656781-supplement-1.pdf-20-ARHGAP6
Caption: the 37 newly diagnosed ACT cases studied by WGS and WES are summarized in **Supplementary Table 1a,b**
Genes (36): TNC GABRA1 TGFBR1 C10orf71 NR2C2 TUBA4A MSR1 TMEM135 C8orf34 ZNF761 SOCS4 USP31 BNC1 SCN9A AFF4 TMPRSS15 TUBGCP6 AFAP1L1 PCF11 SLIT3 FOLH1 NLRP1 ZNF420 AMMECR1 ATF2 LRRC32 DAPK1 RANBP17 ZNF670 RPGRIP1L ESYT1 PCDHA8 UNC5D TOPAZ1 DZIP3 C4orf17

Column: NIHMS656781-supplement-1.pdf-21-Unnamed_1
Caption: the 37 newly diagnosed ACT cases studied by WGS and WES are summarized in **Supplementary Table 1a,b**
Genes (31): PTPRJ URM1 TRIM66 TNR NUBP1 ATP8B4 STRA8 MGAT2 HIVEP2 XIRP2 BANK1 CAPN12 MELK GCM1 CDHR4 JAM3 COPG1 PER3 MKRN3 KLB PPP2R5C ENPP6 CNOT12 ATP6V0A1 ZNF391 UBQLN1 DHFR2 SLC4A9 SPATS1 DNAH2 TMEM232

Column: NIHMS656781-supplement-1.pdf-22-MIPEP
Caption: the 37 newly diagnosed ACT cases studied by WGS and WES are summarized in **Supplementary Table 1a,b**
Genes (37): SPOCD1 PPP1R21 PDS5A SLC8A2 TRIM68 LACRT FBN2 CHI3L2 ASRGL1 FNIP1 HLTF TLE2 TRIM66 ADGRF1 OR6C68 SYT15 ZNF558 ENPP6 SEMA3F TAF1L MICAL1 CSAD BPI RGS7BP FAM13A MYH6 CRACR2A LIPM COL4A3 SLFN11 PPP1CC DUSP2 TTBK2 TAS2R39 SP7 CRY1 FMNL3

Column: NIHMS656781-supplement-1.pdf-23-ADAMTSL1
Caption: the 37 newly diagnosed ACT cases studied by WGS and WES are summarized in **Supplementary Table 1a,b**
Genes (38): GCKR RDH8 ABCB5 PAK1 PLCL2 FOXN4 CACNA1C SYNE2 MYH4 POLR2A SECTM1 SORCS3 GFI1B GPR12 CAMKK2 ENAM LCK OSBPL6 FILIP1 LRIG1 CAGE1 BCL11B SLC5A6 PTPRJ CYP4B1 COL6A5 NCOA2 FER1L6 ACACA SGSM2 SLC30A6 TP53 ZNF473 MATN2 HIVEP2 CRACD ATP1A2 AUH

Column: NIHMS656781-supplement-1.pdf-24-TMCO6
Caption: the 37 newly diagnosed ACT cases studied by WGS and WES are summarized in **Supplementary Table 1a,b**
Genes (37): ERAS DNMBP PTH2R UNC13B HDGFL2 EXOC4 FOXRED2 CCDC141 FMN2 OR1G1 CBY2 PCLO NCAN GGT5 RP1L1 PCDHB7 C3 TNXB PRICKLE3 HMCN1 LDHD TNRC6B SLC2A12 CD200R1 ACSM4 LMO7 IZUMO1 HEATR5B ALOX15 ZNF341 ROS1 NCEH1 TAS1R2 PRICKLE4 DCAF12L2 COL1A1 TUBA3C

Column: NIHMS656781-supplement-1.pdf-25-CD177
Caption: the 37 newly diagnosed ACT cases studied by WGS and WES are summarized in **Supplementary Table 1a,b**
Genes (40): MAP1B GRIA2 ZIC5 DOC2A CEACAM6 DHX38 MED12 LRP1B PCDHB7 ZNF621 GAREM1 RBM23 ENAM ARNT NCKIPSD AMER3 EEF1AKMT1 FAT3 ZSWIM8 PHC3 LRBA WDR46 NLRP13 ATG2A ATRX AXIN1 TMEM132D BAK1 PIH1D2 MAST2 RYR2 FAT4 THBS4 TRPV5 SLC26A7 CD226 ZNF676 SETBP1 CA6 NPR1

Column: NIHMS656781-supplement-1.pdf-26-DGKK
Caption: the 37 newly diagnosed ACT cases studied by WGS and WES are summarized in **Supplementary Table 1a,b**
Genes (12): EMC3 ANGPTL5 JCAD COL6A5 VASP ITPR1 CACHD1 ZNF512 PGBD1 CCT8 GPR174 LRP2

Column: NIHMS656781-supplement-1.pdf-27-Unnamed_1
Caption: the 37 newly diagnosed ACT cases studied by WGS and WES are summarized in **Supplementary Table 1a,b**
Genes (31): DOCK9 MAP1B PODXL CTNNB1 PPP1R15A DGKI TTL DNAJC18 CNTN3 HSD17B2 ANXA4 TBC1D12 ZFHX4 COL4A3 SYTL2 ATG2A VWA3B MYH3 FOSL2 CYP11B1 DSG1 SLC26A8 ARFGAP2 UNKL CYP17A1 LARP4B NACA LTN1 ZNF787 DOK5 FMNL3
